Gene lists read by software from the paper's tables and supplementary files (Rummagene). Names were converted to human gene symbols, whatever the organism studied; row order is not kept.

Genes (32): ADGRL2 ALDH3B2 AREL1 ARHGEF16 BLCAP C10orf71 CCDC92 CLK3 COASY DNAJC18 DSG3 EVC2 F9 IL21R IL23A INAVA KHDRBS3 KIF13A LARS1 LDLRAD4 MAP3K6 MAPK11 METAP2 PAPOLA PIP4K2A PRCP PRKD3 SPIRE2 TRAPPC14 TRIM8 XXYLT1 ZNF266
Column: 13148_2024_1674_MOESM2_ESM.xls-S1-Unnamed_2

Paper: PMC11094860
